Source: Rummagene, which extracts columns of genes from supplementary tables. Genes are given as human symbols even where the study used another organism, and not in the table's order.

Genes (9): CD36 CD14 CD34 MME PTPRC TFRC FCGR1A CR1 ANPEP
Column: BLOODA_ADV-2023-012522-mmc1.xlsx-Sheet1-Unnamed_1

Genes (12): IL1B IL1A IL37 IL33 IL38 IL18BP IL36RN IL36B IL36A IL18 IL36G IL36R
Column: BLOODA_ADV-2023-012522-mmc2.xlsx-Gene_list-IL1_Family

Genes (9): IL18R1 IL18RAP IL1RAPL1 SIGIRR IL1RAP IL33R IL1R2 IL1R1 IL1RAPL2
Column: BLOODA_ADV-2023-012522-mmc2.xlsx-Gene_list-IL1_Receptors

Genes (17): EDA TNFSF4 TNFSF10 TNFSF14 TNFSF13 LTB TNFSF9 LTA TNFSF8 TNFSF11 TNFSF12 TNFSF15 FASLG TNFSF13B CD40LG TNF CD70
Column: BLOODA_ADV-2023-012522-mmc2.xlsx-Gene_list-TNF_Family

Genes (29): PGLYRP1 TNFRSF8 TNFRSF17 FAS TNFRSF14 TNFRSF1A TNFRSF1B TNFRSF25 TNFRSF11A EDA2R EDAR TNFRSF18 RELT CD40 TNFRSF4 TNFRSF6B LTBR TNFRSF19 TNFRSF13B TNFRSF10D TNFRSF13C TNFRSF12A TNFRSF10A TNFRSF10C TNFRSF11B TNFRSF21 CD27 TNFRSF9 TNFRSF10B
Column: BLOODA_ADV-2023-012522-mmc2.xlsx-Gene_list-TNF_Receptors

Genes (13): IFNW1 IFNB1 IFNA7 IFNE IFNA13 IFNA2 IFNA8 IFNA10 IFNA14 IFNA1 IFNG IFNA4 IFNA5
Column: BLOODA_ADV-2023-012522-mmc2.xlsx-Gene_list-IFN_Family

Genes (8): LIF IL31 IL6 CLCF1 IL11 CNTF OSM LEP
Column: BLOODA_ADV-2023-012522-mmc2.xlsx-Gene_list-IL6_Family

Genes (7): IL6R OSMR IL31RA LEPR IL11RA CNTFR LIFR
Column: BLOODA_ADV-2023-012522-mmc2.xlsx-Gene_list-IL6_Receptor

Genes (8): IL19 IL20 IFNL1 IFNL3 IL10 IL22 IL24 IFNL2
Column: BLOODA_ADV-2023-012522-mmc2.xlsx-Gene_list-IL10_Family

Genes (6): IL22RA1 IL20RA IL22RA2 IL10RB IL20RB IL10RA
Column: BLOODA_ADV-2023-012522-mmc2.xlsx-Gene_list-IL10_Receptors

Genes (6): ATF2 TGFBR3 TGFBR2 ACVR1C ENG TGFBR1
Column: BLOODA_ADV-2023-012522-mmc2.xlsx-Gene_list-TGFb_Receptors

Genes (50): TAFA5 CCL16 CXCL5 CCL28 CXCL3 CCL11 CXCL6 TAFA1 TAFA3 CCL14 CCL19 CCL26 CXCL8 CCL3L3 CCL7 CCL23 CCL13 CCL25 CCL2 CCL27 CCL22 TAFA2 CCL15 CX3CL1 XCL2 CXCL9 CXCL1 CCL18 TAFA4 CCL5 CCL4L1 CXCL13 CXCL11 CXCL2 CCL8 CCL20 CCL3 CCL21 CXCL10 CCL17 XCL1 CXCL17 CCL1 CXCL12 CXCL16 PF4 PPBP CCL24 CCL4 CXCL14
Column: BLOODA_ADV-2023-012522-mmc2.xlsx-Gene_list-Chemokines

Genes (15): CCR6 CXCR6 CXCR1 CXCR4 CCR3 CCR4 CCR7 CCR1 CXCR3 CCR2 CXCR5 CXCR2 ACKR3 CCR8 CCR5
Column: BLOODA_ADV-2023-012522-mmc2.xlsx-Gene_list-Chemokine_Receptors

Genes (1948): HACE1 VPS53 FMNL3 EIF2AK1 PHC3 SREK1 ARL6IP5 MAP1LC3B CCDC186 PHIP SLC39A6 STAM FBXO30 CCNG2 SOCS1 ATG101 MAN1A1 TRIM8 LPCAT3 FCF1 NCF1 C11orf58 ZBTB37 CENPB USP1 FAM110A NLK IL18R1 UGP2 SLC25A29 TCN1 HSH2D RRP36 TMA7 SF3B3 CD47 STRAP CCDC82 CTDSP1 CENATAC SCCPDH GCNT1 STAU2 TAF7 ACVR1B FBXW2 PDZD8 GPATCH2L MAPK6 JMJD6 RMI1 PCID2 PDHA1 UNC13D TTLL7 AGL ATAD2 NDFIP1 TRIM26 PDIK1L C2orf69 PIK3C2A CEP192 GPBP1 UPF1 DNAJA1 BKGD DDX23 PTER TPSAB1 SECISBP2 PIK3C3 SIN3A EMILIN2 YTHDC1 TM7SF3 PHF12 TBC1D9B AKAP9 MS4A3 UBAC1 CSF2RB GALNT6 SNRPA CASP2 UGGT1 CBLL1 ODR4 PTMA NSMCE4A TP53INP1 SMAD5 LAT TNIK CLTB LTN1 FYRD1 MAP4K4 XPO1 STIM2 VSIR BECN1 TMED5 ZNF394 UBAP2 HSD3B7 AKAP17A RING1 CROT CTSG SPPL2A ATP11B JAK2 NFAT5 XBP1 ST3GAL4 GTF2A2 SAMD9 NOL8 DDX21 HP1BP3 NEK4 TAGLN2 NOP58 CREB3L2 SAFB2 MAP4K5 SMARCA4 CLEC4D LSM14A MSH6 MT-ND2 TTC19 NUP210 OTUB1 ALKBH5 PHACTR2 LRRK1 ARAF STAG2 KIAA1586 LENG8 AKAP13 H2AX ELOVL5 EID2 ARHGAP30 CTR9 CSGALNACT2 ST7 CDC26 NOC2L SNRPB PURB CATSPER1 CLASP1 FPGS CYSLTR1 ARID4B GSE1 ITPKB FAM117A BCAP29 GMPR PDS5B MEA1 CNOT6L HEBP2 UHMK1 CSK YY1 AGO2 ZFAND1 COMMD1 METTL17 VPS13A FNBP4 GSR FADS1 SNX14 CILK1 DIAPH1 SHOC2 ZNF791 ZBTB7A MAST4 ATAD2B RC3H2 PMF1 NXF1 GATA2 TET3 CBLB TP53RK HNRNPDL PTPN1 ZMAT3 GRIPAP1 SRP72 PRSS3 PIK3R6 CASD1 CAMK1 RBM8A TNIP1 TRA2A COIL RFT1 CDK15 TMX2 STT3A RAP1B C15orf61 SUPT16H C11orf21 ATP6V0E1 SP110 MGME1 DDX52 ITGB8 RHOH ASCC2 LMNB1 IQGAP2 ROMO1 CCT2 MED13 BUB3 MIEF1 CWC25 SEC24A EID1 CWF19L2 GOLIM4 RRBP1 TPGS2 KAT6A PLPBP SELENOW XYLT1 CEP63 OSBPL8 VCPIP1 FCHSD2 MYO1G IFT27 AFTPH NT5DC1 IDS CAPN7 EPB41 TMC6 FBXL3 WASL S1PR1 MFHAS1 PITPNA TARDBP BTN3A2 SMC4 PABPC4 UFD1 CKLF TOP2B COA3 MBP NDUFA13 DAPK2 USP33 RNF125 MANF PACS1 HEXIM1 PDIA3 ENDOD1 VCL RABIF PTGDR2 ANAPC16 VWA5A MAPKAPK2 PLEK TMEM106B HIPK1 MCL1 HOXB4 USP47 PHF8 DYNLL2 VPS28 LAX1 ZNF638 COMMD3 USP34 SENP5 GAR1 ZNF264 MS4A2 PTPN11 BMS1 CCDC43 TDRD3 HOXA10 ADPGK RASSF1 NUFIP2 ALS2 PIK3CA SGPP1 TLE4 MRPS18A GTF3C1 GABARAPL1 CYTH1 ANAPC4 CHD8 MTAP SUB1 NAA38 RAB3D ITM2A SLCO3A1 ANKZF1 SMCHD1 CISD2 AP3M1 ADD1 CTNNBL1 MYB SP4 STXBP5 SFXN1 HMGB2 ITGB1BP1 PCF11 HLA-E PLPP1 HSPH1 POLR2H SLTM VCF1 MPHOSPH8 SNAPC3 BRD2 MYD88 PPIH CYTIP TRERF1 ICE2 NCOA6 GMPS ERN1 DDX10 ITSN2 TGFBR1 RBM26 UBE2Q1 FYN ARMC1 MESD HAT1 SCAF8 NUCB2 SCYL3 FAM217B RAPGEF2 PPM1A MRPL41 TMC8 ARHGEF12 DLGAP4 PKM SENP7 ZMYND8 RETREG2 IMPACT HNRNPU ZCRB1 VPS13C CNIH4 AP5M1 LNPK HOXB2 HNRNPA2B1 DNAAF10 AKAP11 USP48 PRR13 RB1CC1 DGCR6L ZBTB20 SLAIN2 CCDC126 HPGDS DNAJC3 CHD6 PARN LIMD1 NIPAL3 CCR2 LAPTM4A SLC39A3 NCOA4 CDK2AP2 RSBN1 TMTC3 TPRA1 MKRN2 N4BP2 GIGYF2 H1-2 DCTN1 CSRP1 N4BP2L1 NXT1 RNF167 H2AC6 PBX1 ORAI3 KMT5B STK4 SEC61G ZC4H2 CD200R1 NOTCH1 ARHGAP15 PWWP2A NDUFB9 NDFIP2 STIP1 BMP2K LMOD3 ZC3HAV1 SCAMP2 TMSB4X HPGD PLCB2 TRMT13 SYTL3 KPNA1 PBXIP1 ETS2 UNC50 PTP4A1 NKTR IRAK4 LRRC75A CUTC RBBP6 EXOSC10 TUT7 USP15 KRIT1 KIF2A ANKRD49 CYREN COMMD8 DPM3 RARA CCNH SRI AGTPBP1 DICER1 C9orf78 CEBPA GOLGA4 SLC35E1 EPC1 CD300A INTS6 ARHGEF40 CASP6 HYCC1 CDIP1 ABHD17B SEC13 PSMD13 JARID2 BRF1 TRANK1 FBXW7 PI4KA ESCO1 CIAO1 G3BP1 SYNE3 HMGB1 MAP2K7 CACNG8 LSM8 MMS22L GOSR2 MMUT ABHD15 CEP95 N4BP2L2 TPSB2 WDR12 EPC2 ZNF644 TRPM7 RRN3 CCNC SYNJ2 TFDP2 LSM4 UBE2I LAT2 ATP1A1 KDM5D SLC1A4 COG8 EBP MAN1A2 CUL4B NHLRC2 GIGYF1 RHOT2 DAZAP1 UBL3 ANXA1 PIK3R1 ANKRD36C GTPBP4 ARL17A ZCCHC17 NUDT15 GSPT2 TM9SF3 CREB1 RAC2 SENP6 GOSR1 TSNAX SYMPK TRMT112 TMEM250 TERF2IP CASP8 OST4 NDRG1 PTPN7 RSRC2 ZRSR2 BAZ2B ZNF431 CDKN2C GPR34 DIP2B LRP10 LUZP1 RBBP5 SMIM3 NELFCD KRABD5 CACYBP MADD IPO7 RAB11FIP1 GAB2 ENTPD5 CNOT9 BICD2 PDLIM2 GTF2E2 ARFGAP2 MAP3K7 TMEM219 SLC27A2 ACTR3 MAD1L1 UBE3B COX20 CCNL2 UTRN ANAPC5 MIS18BP1 GIT1 SMARCC1 GATAD2B ACAP1 SIK3 CEP68 SLC26A2 STXBP3 BNIP2 LAIR1 CCDC85B CD55 PDCD7 TRAPPC8 PYCR2 CHST2 TRIM33 STK17B HECA MAPK14 CLU C1orf52 MKNK2 NDUFA1 WAC ERO1A AP5Z1 PRKCI OGFR TMEM87A DNAJC17 MSI2 ATP2A2 DCLRE1C PAFAH1B3 MYCBP2 COX6C MIER1 THUMPD1 SPART YWHAQ PSMD7 KLF2 LONP2 C12orf57 PDE12 GRB2 WDR82 PPIP5K2 VAMP2 PPP1R11 DHX8 ESYT2 NHSL2 RSBN1L ATP5F1B NAP1L4 MGAT5 CDK12 CCDC91 TEX30 KHDC4 CREBRF ELF4 GAB3 SRP9 TSR3 NONO GALM FOXJ3 VPS13B COA8 IL16 BRD10 MORC3 TESPA1 ARID1A TBC1D5 ABT1 PPP4R2 MDM4 FOXO3 ZNF326 FUBP1 AREL1 PRKCB TNFSF10 GPATCH11 DDA1 PPP3R1 SLF2 MECP2 GORASP2 JOSD1 TRAF3IP3 TMEM164 GALNT3 UHRF2 ASH1L INPP5B ABCD4 ALAS1 DHRS7 PUS7L HIF1AN MMP24OS PTPN22 IKZF2 HERC4 CRLF3 GNAQ CD38 OPTN OAT IRAG2 SOS2 CAP1 CSNK2A1 TPM4 FHL3 UBXN7 JPT1 RCSD1 TMCO1 ADAM8 ARFGEF1 SLC38A2 P4HTM RBX1 TPCN1 CCL23 ATP10D TCEAL3 EIF4E2 RFK VPS54 TP53I11 DDX3Y IKZF1 PEDS1 HSP90AA1 NAA15 PNRC1 PAPOLA MYL12A DKC1 HGSNAT GTF2A1 YPEL3 CEP295 IPO9 LRBA IK TNFAIP8 TMPO ZBTB4 RHOQ ELF1 PSMD1 RPN1 RIPOR2 DHX9 ASCL2 RHEX SPCS3 CEP128 MAP3K5 SAFB VMA22 RBM17 DGUOK RAB32 PPP1R3B MTHFD2 TSTD1 EXOC8 DAZAP2 NKAP RRM2B MED13L ELF2 LYL1 PGRMC2 NDUFA3 SRRM2 C5orf24 NDE1 ZNF562 UXT ZNF830 C1RL TXNDC11 FRYL FNBP1 LEPROTL1 ZDBF2 CLSTN1 ARRB1 STAT4 ATG4B DHRS9 ADNP2 RAB21 NOP53 GPR85 FAM219B CITED2 SMIM7 ACTN4 UBE3C IMP3 ST6GAL1 DST SIRT7 MICOS13 PTOV1 MCM5 ATP2A3 PRDX6 CHD3 RAB5A PSME4 PEPD FCER1A RNF115 STRBP KIF21B RPN2 TNRC6B MRPL16 LIN7A BSDC1 TRIP12 PAG1 CD52 TMX4 AP1S1 UBA1 PTTG1IP ZNF451 COG2 SRP19 TGOLN2 SLC10A7 ITM2B RELCH TBC1D4 SREK1IP1 C1orf35 FURIN LMNA OXSR1 PIP4K2A TCERG1 ZFAND6 NFATC3 OCIAD2 VAT1 MRPS18B ZFP91 SAR1A MTA1 PUM3 UBQLN1 ZNRF1 AHNAK DNAJB14 R3HDM4 ZNF761 CDK17 PYGO2 CHCHD3 ZNF32 PDLIM7 KCNK6 SLC35B1 PIKFYVE H3-3B RASSF5 CERS2 VPS37A VAMP4 TMT1A MT-ATP8 LCOR PDCD4 KANSL3 EPHB6 ZZEF1 LRIG2 FOXN3 IRF3 ARIH1 CYLD IGF1R DEMA1 COPS3 CD46 SNRNP27 PYGL BARD1 IGFLR1 ARK2N PPWD1 BRD8 MARCHF8 SLMAP BBLN ARRDC1 RDH11 SRGN ROCK2 LTC4S ASCC3 MAPRE1 SASH3 MYL12B CD84 ROCK1 KIAA0586 CDK6 ITPRID2 C6orf47 SNRPG IRF2BP2 FAM111A ACSL4 BRD4 ADAM17 CDC27 SMNDC1 ZDHHC2 ZBTB44 CCDC88B CHD7 SOX4 TMEM181 AP2B1 ARL16 PANK3 ARFIP1 IFIT2 MRPS14 AQR CEP152 CEBPZ PAPSS1 HIP1 DCAF5 GCLC PSD4 FBXO33 CPA3 RSPRY1 DBF4 LMAN2 NENF CGAS PRSS57 PDCD10 KRT10 CAPG IFNAR2 NDUFB6 IER5 GRK3 SLC29A1 CIAO2B COTL1 SSH1 CPNE1 ERBIN HELB BEX4 CLPTM1L ATRX STAP1 RAB34 RBM15B NUP54 UMAD1 ARRDC3 FAM133B TCEAL4 RICTOR NSD1 RBM25 DIS3 MT2A NIN EDEM1 SPTLC2 FEM1B SRGAP2B LCP1 ATP2B4 PYROXD1 ANKRA2 KRTCAP2 SPTBN1 AAK1 TMEM50A ANKIB1 HLA-A TENT5A LTBP1 MRFAP1L1 STAG1 ECPAS SCAF4 FAM120A HNRNPA0 DHRS1 ZMYM5 GDF11 BRCC3 ENPP3 ZDHHC21 DCAF12 DCUN1D3 CKS2 CDIPT RHBDD2 ARHGDIB SLC39A9 ADNP NTRK1 PRNP MIDEAS POLR3GL DCTN4 CLSTN3 FGD3 LMBRD2 FGFR1OP2 CDC42 PTPRC SP140L GATAD1 HAPSTR1 GCSAML RAP1GDS1 PLCB1 PTPN18 MT-CYB APH1A SCAF11 C6orf62 TXNIP GNA15 MBNL2 ITGA4 MYLIP FTO STK38 BUD23 PHACTR4 HNRNPH3 PTPN4 DDX17 LIMS1 SNRNP48 DHX38 NPL CD300LF SMG1 RALGAPA2 FBXW11 RUVBL2 ECH1 TMEM33 ARB2A CHD9 TET2 PTGES3 SMARCA5 ARL6IP6 TGFA ILK BAG5 ZNF618 BRWD3 SRGAP3 TMEM273 RETREG3 DACH1 DDX5 TPST2 ZNF652 STAU1 ADGRE5 MTM1 MRPS18C CXCR4 ALOX5 P2RY10 EIF1AY C6orf120 LMBR1L SSB NCK1 GLO1 BCL2L11 SEPTIN11 GMFG AASDHPPT WDR75 TSR1 EIF4EBP2 ZNF511 PHTF2 SPG7 DHX15 MYL6 IL2RA CTBP1 RSF1 ARF1 UFM1 CNTRL DYNLT3 PPP1R15A ZBTB35 TUT4 PNPLA2 FCRLB AASDH METTL8 CDC34 GABPB2 ITGAL TMEM50B SLC18A2 AP1G1 COMMD2 ZNHIT6 C2orf68 SELL SLC12A6 RPA1 NUP98 SF3B1 BOD1L1 MAML3 FAM199X SBNO1 SPTAN1 FRY SMARCA2 IL2RG ING3 HSPA8 GMEB1 NSD3 ADPRH B2M TMEM160 ILF3 CBX3 MT-ND6 MAX IVNS1ABP RPRD1B XRCC6 ACBD6 AKT3 SLC2A3 GRB10 ZBTB11 GDAP2 NRIP3 ZNF148 FOXN2 RNPEPL1 RUNX1 CTSB CEP20 LPCAT2 SCAF1 LCP2 ARSB PPP2R2D KLHL24 ZSWIM7 UTP23 CEP97 RANBP1 SEPHS2 ZBTB41 KLF10 OBI1 PPDPF CBX4 TAX1BP3 TCF4 PA2G4 GRAP2 PPP2R5C VAPA PBX2 CTBS CASP3 KLHL6 MTR KRT8 NFYB TBPL1 LRP12 BCL7C PET100 RC3H1 ATP6V0A2 ZNRF2 FIP1L1 AP1M1 CYB5B NIBAN1 MRPL33 DDX42 ZNF37A OPA1 SLC35A5 RNF114 SAMSN1 ACO1 GMCL1 NHERF1 C5orf22 H1-0 DYNC1LI2 HLX GPAT3 NACC1 SMG6 BANF1 HSP90AB1 SNRNP70 BLTP2 COX17 COMMD7 CAMK2G STX3 TMEM131 MSN TAF1B PDIA4 METTL21A TAOK3 ENSA SLC27A3 CDK5RAP2 ARID5B RANBP6 YLPM1 BCLAF1 JAGN1 CHD1 LPIN1 VPS8 ZNF236 RBBP4 ARGLU1 RAB11B PISD HSPA1A ANKRD13A EIF5 RBM33 ZCCHC10 LDHB CD244 USP46 TMEM71 IL27RA NCBP3 SPIN1 POLR3D CDK11A RIF1 LFNG SUZ12 BBX WDR36 GGNBP2 FBXL20 CMIP REXO5 SUCO TM9SF4 RPS6KA5 STX16 USP53 DR1 POLR2B IER2 RNF44 CHIC2 LAPTM5 SIAH2 TM6SF1 FOXP1 AFF1 KIF3A SECISBP2L H2AZ2 STX11 SUN2 TMEM167B PIM1 FLNB BHLHE40 PRPF40A SHKBP1 SRP14 IL17RA APOL6 ADGRG5 TERF1 PTPN6 RALBP1 TOR1AIP2 PPP1R7 UBR2 HDGFL2 UBA3 ABCC1 GTPBP10 KANSL1 CCND3 PRDM2 SNRPB2 PSTPIP2 SP100 TTC17 ITGB7 RABGAP1L KLHL21 TOPBP1 ANKRD13D MINDY2 CKAP4 TLE5 HERC5 RAB8A ARID1B SMG7 GNB1 GOLM2 COX6A1 CMTM6 FXR2 MFSD6 HIPK2 PIGK PGK1 RAB3GAP1 TUBA1C YES1 SVIP SMC3 DCAF10 SNRNP200 SYNRG METTL14 CYFIP2 SYNE1 VPS13D ZNF609 PRMT2 C1D PIK3AP1 POLR2A ARHGEF6 CHST11 SOD1 CCDC69 SEC61A1 GNA13 ARHGAP35 USP16 ZC3H4 HECTD1 DCAF11 COX11 PRPF3 HSD17B12 MRPL45 CDKN2D CGGBP1 WDTC1 TRA2B KIAA2013 RNF14 CEP135 LYRM1 TMBIM1 MAP7D3 STT3B LGALS8 EPM2AIP1 CCM2 CHPT1 LDHA TMEM184C H1-3 MRPL42 USP24 PDP1 ETFB PAK2 SEPTIN7 DFFA PTPRA DBI ACTR2 PPM1K ZNF33A NXPE3 DCAF7 UBE2Z HRH4 TMEM138 ILRUN LEMD3 LSG1 CCDC14 SNTB1 TMED8 EPS15 NLRP1 SNRK BACE2 TNRC6C CEBPZOS CLCC1 PSMG3 YPEL5 YTHDF3 CHRAC1 RPS6KC1 PPP6R2 MAT2B GPR65 KMT2E PRR14L PTAR1 TMEM141 OSBPL3 EIF4E CHD2 DNAJC9 BRD7 TMEM245 PSIP1 CS BACH1 SLC7A8 RUNX2 MLLT10 GUK1 EZR RPS27L PLCG2 RAD23A MT-ND3 UBA7 GK5 GABPB1 RBM12 DOCK2 SLC45A3 SCAP RIGI MBNL1 SUCNR1 GPATCH8 AZIN1 CDKAL1 RFTN1 CHORDC1 STK17A MSRB3 TMEM60 AKNA MT-ND4L CEBPB ELMOD3 EDEM3 NUMA1 LAGE3 PI4KB SRGAP2C ZMAT2 DLG1 SYNGR2 KLF6 EFCAB14 HDAC7 DNAJC2 POLE3 PPP1R18 XIAP SON CDC123 ARID2 IWS1 DHRS7B TAF1D PGPEP1 SLFN12 NCAPD3 DENND1B DIP2A MCTP2 AMD1 CD82 CFAP298 CNR2 HDC HSPB1 RNFT1 GTF2H1 MBD5 KDM1A SEMA7A CTSW CASP8AP2 HPCAL1 ATXN2 SOCS2 LNPEP LEO1 C1GALT1 CDC42SE2 ATOSA ZDHHC13 GFI1B TFG R3HCC1L DNAJC4 SEL1L3 EHMT2 SMIM29 UBE2D3 PRMT2IP NIPBL PAFAH2 RBM22 CEP57 SETD2 NMT2 UTP3 URI1 ZNF430 SVOPL IL33R CDC42BPA MTMR9 UBE2W SIGLEC12 SEC16A CCPG1 CCSAP ASB8 MED14 MT-ATP6 SPECC1 ANKRD44 EIF4A2 RPAP2 SMARCD2 MT-ND4 ELAVL1 NUDCD3 ZBTB38 TMOD3 CLIP2 PDCL HLTF PJA2 IRF7 ADGRE2 TBCB DENR CLINT1 ZCCHC3 ADRB2 PDLIM5 STING1 ATP2C1 ZDHHC5 MGAT4B BPTF NCOR1 ARID3B CPSF2 SELENOK CAVIN2 ATE1 GTF3C6 CCDC71L PPHLN1 ARL6IP4 CLC LUC7L3 GALNT10 VOPP1 DOCK8 POLR2M TOR1AIP1 ESYT1 ITGA2B CALM1 GEN1 TRNT1 BRWD1 CYTH2 RBM45 FAM89A UQCC2 RAB8B DDB2 PURA PPP4R3B ABCC4 PPP6R1 SPEN SPN PLEKHF2 EPAS1 CCDC88A KRR1 UBN2 TSC22D2 PPIL2 UBA6 HERC2 RPAIN USF3 RO60 TAPT1 FBXO28 DDX49 SAMD9L PRRC2C HNRNPH1 RAB37 TNKS2 ICAM3 UBE2G2 ASRGL1 BIRC6 PPIG ANKRD12 PXK LSM10 EXOC6 POLR1F HERC1 TSPYL1 NDUFA6 PTBP1 TENT5C HNRNPLL UBE2J1 DCXR COMMD6 AAMDC EPS15L1 RRP15 STAT5B MIA3 RASAL3 IP6K1 YPEL2 ARFGEF2 APOBR HDGF DRAP1 DDX6 PPP2CA WDR33 VPS33A RFLNB TEC RBM6 CDK13 PYGB WDR44 DYRK2 DENND6A GADD45A DIPK2A MBD1 MAN2B2 DAXX CRKL OGG1 RAD21 HLA-B ZNF207 KIT PRELID1 COX14 RALB FOXJ2 KMT2A KLRG1 NT5C3A AHCTF1 BTK RGS2 RNF169 RGS18 CDS2 PPP1R3D TARBP1 ARHGEF3 GPS2 SKP1 OSBP SRSF8 GNPTAB SMC5 CHMP1A BAZ1B ADIPOR2 REEP5 ZC3H18 YIPF3 VRK2 MOB4 RBL2 CAMK1D FNDC3B RCOR1 JADE1 AGPAT5 CLP1 FAF1 MRTFA SEPTIN6 EPSTI1 PPP4R3A RNF24 CCNA1 OSTC TMEM154 GTF3A STMN1 RASSF2 PYURF CERK GFM1 TADA3 WDR1 JAK1 RAB11A TGFBR2 BLZF1 TTL LRCH3 MT-ND5 DNAJC21 ASF1A FHIP2A JUND KRAS ABCF1 PTBP3 ABCE1 PAFAH1B2 ARMC8 KDM4B IMPA1 THAP5 SF3B2 KRI1 ZMYND11 MT-ND1 ST3GAL2 CHST12 TPM3 HAUS6 CENPC FAM89B G3BP2 MBNL3 EHD4 H1-4 BCL2 MYH9 SRSF11 FUS GOLGA8N HIBCH IL3RA TMEM259 ERAP1 STK26 GSPT1 RDH14 CAMLG PPP2R2A USP7 YWHAZ HYCC2 SEMA4D MLEC TMED3 ARIH2 GAPT ANTXR2 GRSF1 RAI1 REPS1 GLS IRF1 RNF130 ATP11C BCL2L1 MCPH1 GNG2 PTP4A2 CENPV BIRC2 PRDX2 SRRT ZNF397 APEH NDUFA2 RASGRP3 ACOX1 RPS6KA4 BNIP3L PARP8 MT1X IL4R PARP10 UBE2K NLRC3 FLCN SELPLG ATP8B4 ZNF24 IFITM2 DYRK1A SKA2 RPS6KA3 BTBD7 NSD2 DENND3 HDGFL3 PLAAT4 SNX17 MRPS22 WDR48 PRKAA1 PDE4A JADE2 CUX1 KPNA4 SLC2A6 SAP30BP CCSER2 ATAD1 KMT2D KDM5A P4HA1 KIF5B ORAI1 CNOT6 MEAF6 ELK4 RNPS1 BIN2 FBXO38 MEX3C TRPM6 H6PD SNX19 KAT8 CELF2 SS18 FNIP1 DOP1A CORO1A ETS1 ERCC6L2 TSLIG2 SPIN4 ARHGAP1 TRIM27 ZNF800 PPP1R10 ALOX5AP DNM1L SPINT2 RAP2C EMC7 FCGR2B DDX24 ISG15 CCT7 TP53BP2 TNIP2 ASPSCR1 SYNJ1 FNBP1L PRKCSH CTDSPL2 ARPP19 CANX EMP3 AKAP12 TXNDC15 RBMS1 ERI2 RNF6 TFAM ACIN1 MACF1 PCSK7 NEDD1 PPP1R12A KMT2C TINF2 SSR1 NFRKB SUGT1 MAPK1IP1L FAM114A2 C21orf91 ERH TMEM59 DGKD C2CD5 NLRP12 MAU2 PLIN2 TAGAP RNF168 LDAF1 TMED4 CYTH4 EVI5 AGAP2 PRDX5 CC2D1B UBE2E3 RABGGTB ADAR CNST MINPP1 ZFAND2B IPO8 UBB KLHL9 ANKRD28 PEX13 WDR45B NFE2 LIMD2 IVD ULK1 LMO4 DUSP6 GLUL SELENOS CYBC1 KCTD20
Column: BLOODA_ADV-2023-012522-mmc6.xlsx-conserved_markers-gene

Paper: PMC11532743
